Paper: PMC10904181
Source: Rummagene, which extracts columns of genes from supplementary tables. Genes are given as human symbols even where the study used another organism, and not in the table's order.

Column: main.nxml-Table_2-geNorm; main.nxml-Table_2-NormFinder; main.nxml-Table_2-Unnamed_3; main.nxml-Table_2-Unnamed_4; main.nxml-Table_2-Unnamed_5; and 1 more
Genes (7): UBE2A, TUBB, RPL7, PICALM, RPL5, GAPDH, ITGB2
